Paper: PMC2373846
Gene lists read by software from the paper's tables and supplementary files (Rummagene). Names were converted to human gene symbols, whatever the organism studied; row order is not kept.

Column: jem2051145.nxml--Gene
Genes (5): RPL32 TNFRSF11B SPP1 TNFSF11 BGLAP
